Paper: PMC4183073
Source: Rummagene, which extracts columns of genes from supplementary tables. Genes are given as human symbols even where the study used another organism, and not in the table's order.

Column: 1755-8794-7-57-S1.xlsx-Black_Module-Associated_Gene_Name
Caption: annotation: the Blue Module (275 genes), the Brown Module (62 genes), the Lightyellow Module (2**1**)  Additional file 1All genes present in the selected WGCNA modules (Black, Blue, Brown, Lightyellow, Greenyellow) with the ensemble gene ID, position and associated gene names (using BioMart); genes which were not assigned to a gene name are not presented  Click here for file
Genes (105): ACKR2, ADAM19, ADAMTS12, ADAMTS16, ADAMTS6, ADAMTSL4, ADD3, ADGRD1, ADGRG2, ANTXR2, ANXA8, AR, ARHGAP26, ARHGAP32, BDKRB2, BEND6, BGN, C1QTNF3, C1orf21, CAB39L, CAMKK2, CCDC141, CCDC88C, CD9, CHST7, CLSTN2, CNTN3, COL14A1, CST3, DENND2A, DKK2, DPT, EDEM2, EEF2K, EEIG2, EFEMP1, EFHD1, EMILIN2, ENPP1, FAM3C, FBN1, FEM1C, FN1, FNDC1, FOXK1, FYN, GALNT15, HPGD, ITGA11, ITGAV, KAT6B, KLF6, LARP6, LOXL1, LPAR1, LRP4, MAB21L3, MAMDC2, MCU, MEDAG, MEX3C, MFAP5, MSC, NEDD4L, NOVA1, NPTN, NTRK2, OSR2, PCDH17, PCOLCE2, PCSK5, PCSK6, PDE10A, PDLIM3, PDP1, PFKP, PI15, PLA2G4A, PLAC9, PLD1, PLXDC1, PRDM8, PROCR, RBP7, ROPN1L, ROR1, SAMHD1, SCARA5, SMIM14, SNX24, SOBP, TENT5A, TGFBR2, TGFBR3, THBS3, TMOD2, TNXB, TPPP3, TSHZ2, TSPAN13, UAP1, VIT, WDR86, WNT10B, WNT2

Column: 1755-8794-7-57-S1.xlsx-Blue_Module-Associated_Gene_Name
Genes (262): ABRACL, ACP2, ACP5, ACSS1, ADAM8, ADCY7, ADGRE1, AHCY, AIF1, ALOX5AP, AMPD3, AP1B1, APOBR, ARHGAP25, ARHGAP30, ARHGAP4, ARHGAP45, ARHGAP6, ARHGDIB, ARID5A, ARPC1B, ARPC5, ARRB2, ATF3, ATP10A, BAX, BCAT1, BCL2A1, BLNK, C16orf54, C19orf38, C1QA, C1QC, C3AR1, C5, C5AR1, CAPG, CASP1, CCDC88B, CCR1, CCR2, CCRL2, CD14, CD200R1, CD209, CD22, CD300C, CD33, CD37, CD48, CD53, CD68, CD83, CD86, CDC42SE1, CFP, CHODL, COLGALT1, CORO1A, COTL1, CPM, CPPED1, CSF1R, CSF2RA, CSF2RB, CSF3R, CTSB, CTSD, CTSH, CTSL, CTSS, CTSZ, CTTNBP2NL, CYBB, CYRIB, CYTH4, CYTIP, DAPP1, DENND1C, DNASE1L1, DNASE2, DOCK2, DOK1, DOK2, DPYD, DRAM2, EFHD2, EGR2, ELF1, EVI2B, F13A1, FAM111B, FCER1G, FCGR1A, FERMT3, FGD2, FGD4, FJX1, FOLR1, FRMD4B, FXYD5, FYB1, GIMAP1, GIMAP4, GIMAP6, GIMAP8, GLA, GMFG, GMIP, GNA15, GNG10, GPC1, GPR34, GPSM3, GRN, GSDMD, GUSB, HACD4, HCLS1, HEXB, HMOX1, IFI30, IGSF1, IGSF6, IL10RA, IL2RG, IL7R, INPP5D, INTS2, IRF5, ITGA4, ITGAM, ITGB2, JAK3, KCTD12, KDM1B, KMO, LAPTM5, LAT2, LCP1, LCP2, LIPA, LPXN, LRCH4, LY9, LYN, LYZ, MAFB, MAP4K1, MAPRE1, ME2, MFSD12, MPEG1, MS4A4A, MSR1, MYCL, MYD88, MYO1F, NCEH1, NCF1, NCF2, NCF4, NFKBIE, NKG7, NLRP3, NRROS, NXPE3, OGFRL1, OLR1, OTULINL, PADI2, PBX3, PI4K2A, PIK3AP1, PIK3CG, PIK3R5, PLAUR, PLCB2, PLEK, PLEKHO1, PLEKHO2, PLOD3, PLXNC1, PRKCD, PSTPIP1, PTGIS, PTPN6, PTPRC, PTPRCAP, PTPRJ, PYCARD, RAB31, RAC2, RARRES1, RASGRP4, RCSD1, RGL1, RGS10, RGS2, RHOG, RHOH, RPS6KA1, S100A10, SASH3, SCIMP, SCIN, SDC2, SDCBP, SELL, SELPLG, SERPINB1, SERPINB10, SH2D6, SHTN1, SIGLEC5, SLC11A1, SLC15A3, SLC18A1, SLC35G1, SLC37A2, SLC38A6, SLC46A2, SLC49A3, SLC66A3, SLC8B1, SMAP2, SOAT1, SPI1, SPP1, SRGN, STAB1, STAP1, STXBP2, SYAP1, TAGAP, TAOK3, TBXAS1, TCIRG1, TFEC, TGFB1, THEMIS2, TLR1, TLR7, TLR8, TMSB4X, TNFAIP8, TNFRSF1B, TNFSF13B, TNIP1, TPM3, TRPV2, TSHR, TYROBP, UBASH3B, UCP2, VAV1, VEGFA, VWA5A, WIPF1, ZC3H12D, ZDHHC9, ZNF710

Column: 1755-8794-7-57-S1.xlsx-Brown_Module-Associated_Gene_Name
Genes (60): ANO6, AP1S2, APBB1IP, ARF6, AXL, C2, CALM1, CAST, CCL23, CD55, CLCN4, CLIC2, CLU, COL8A1, DIAPH1, ECM1, ELF4, EMP3, FAM20C, FAT4, FUT8, GAS7, HK3, IKBKB, IL4R, KYNU, LGALS3, LYVE1, MAFF, MAL2, MAP7D2, MGAT4A, MS4A2, MSRB2, NAP1L3, NCKIPSD, NTN4, OSBPL11, P2RY14, PIP4K2A, PLD4, PMVK, PRR5, PTGIR, PTGS1, RBPJ, RHBDF2, S100A4, SERPINB8, SIRPB1, SLC29A3, SMAD2, TIMP1, TTC36, TUBB6, UBTD1, VCPIP1, VIM, XPC, ZC3HAV1

Column: 1755-8794-7-57-S1.xlsx-Greenyellow_Module-Associated_Gene_Name
Genes (41): ACKR1, ADORA1, AKT2, ALDH1L2, APLP2, AQP7, AS3MT, BTC, CAMSAP2, CHD5, CYP2R1, DDX51, DHRS7, ETFRF1, FGFR2, GGTA1, ILRUN, KRR1, MACROD1, ME3, MORN2, NEXN, NFE2L1, NIT1, NOC3L, OPTN, OXCT1, P2RX6, P2RY1, PINK1, PLAAT3, PLBD1, PRP4K, PTCD3, RPL13, SLC25A34, SMG5, SMS, TDRD7, TINAGL1, XBP1

Column: 1755-8794-7-57-S1.xlsx-Lightyellow_Module-Associated_Gene_Name
Genes (21): ABCE1, AMD1, EIF4A1, EXOSC2, FBXL7, GNL3, LMNB2, MANF, NOB1, NOL9, NPM3, POLR1C, POLR3E, PPP1R14B, RAE1, RANBP1, SRM, SSR4, TAF4B, URB2, WDR74
